Paper: PMC12316216
Gene lists read by software from the paper's tables and supplementary files (Rummagene). Names were converted to human gene symbols, whatever the organism studied; row order is not kept.

Column: pone.0328906.s005.xlsx-Sheet1-GENE
Genes (7): CCL20, CXCL13, PLA2G2A, FGFR3, FGFR2, S100A8, PI3
